Paper: PMC9099410
Gene lists read by software from the paper's tables and supplementary files (Rummagene). Names were converted to human gene symbols, whatever the organism studied; row order is not kept.

Column: DataSheet1.DOCX-1-gene
Caption: Click here for additional data file
Genes (10): ATIC GSDME BAK1 BIRC5 HDAC1 SQSTM1 ACACA SLC1A5 G6PD RHEB
